Paper: PMC9942993 (part 2 of 3)
Source: Rummagene, which extracts columns of genes from supplementary tables. Genes are given as human symbols even where the study used another organism, and not in the table's order.

Column: pone.0281645.s002.xlsx-VCaP-CT_vs_VCaP-T-ENSEMBL
Caption: We identified 418 AR-associated genes (Fig 5 and **S1 Table**)  AR-associated genes.(XLSX)  Click here for additional data file
Genes (1579): A1CF, AASS, ABCA1, ABCA12, ABCA5, ABCC11, ABCC3, ABCC4, ABCC5, ABCC8, ABHD17C, ABHD3, ABLIM2, ABLIM3, ABRACL, ABTB1, ACAD8, ACADL, ACKR3, ACP4, ACP5, ACSF2, ACTL6B, ADAM12, ADAM23, ADAM28, ADAM7, ADAM9, ADAMTS3, ADAMTS7, ADAMTSL1, ADAMTSL3, ADARB1, ADARB2, ADCY2, ADCY7, ADGRF1, ADGRF5, ADGRG6, ADGRL2, ADH1C, ADH6, ADORA1, ADRA2C, ADTRP, AFF3, AFP, AGAP2, AGBL1, AGPS, AGR2, AGR3, AGTR1, AIDA, AK4, AK5, AK9, AKAP12, AKR1C1, AKR1C2, AKR1C3, AKR1E2, AKT1S1, ALB, ALCAM, ALDH1A2, ALDH1A3, ALPK1, ALS2CL, AMER3, AMN, AMOT, AMPH, AMTN, ANGPTL2, ANK1, ANKRD27, ANKRD33B, ANKRD34C, ANKRD50, ANO1, ANO6, ANOS1, ANXA1, ANXA13, ANXA2, ANXA4, ANXA9, AOC2, AOC3, AOX1, AP3B2, APELA, APLN, APOH, APOL4, APOL6, AR, ARG1, ARHGAP20, ARHGAP28, ARHGAP9, ARHGDIG, ARHGEF28, ARHGEF40, ARHGEF6, ARL4A, ARMC12, ARMC2, ARMH4, ARPC1B, ARRDC3, ARSH, ASB9, ASIC3, ASPH, ASPHD1, ASPHD2, ASS1, ASZ1, ATAD3C, ATF5, ATL2, ATOH1, ATOH8, ATP10A, ATP1A1, ATP2A3, ATP2B4, ATP2C1, ATP8A1, ATP9A, ATRNL1, AXIN2, B3GALT2, B3GAT1, B3GNT2, B4GALNT1, B4GALNT3, B4GALNT4, BAALC, BAHCC1, BAMBI, BANK1, BASP1, BBS4, BCHE, BCL2, BCL2L14, BCO1, BEAN1, BEX1, BEX3, BEX4, BHLHA15, BICDL1, BIRC3, BLNK, BLVRB, BMP7, BNC1, BORCS5, BPIFA2, BPIFB1, BRD8, BRINP3, BSN, BTC, BTG3, BTK, BTN1A1, BTN3A1, BTN3A2, BTN3A3, BTNL9, C12orf60, C14orf93, C16orf89, C1QTNF3, C1R, C1orf115, C22orf42, C2CD4C, C2orf72, C5orf15, C8orf34, CA13, CA5B, CA8, CABP1, CACNA1B, CACNA1G, CACNA1H, CACNA2D1, CACNG4, CADPS, CAMK1D, CAMK2B, CAMK2N2, CAMKV, CAMP, CAP2, CAPN13, CAPN14, CAPN8, CAPN9, CAPRIN2, CAPS2, CARD10, CARMIL2, CARMIL3, CARTPT, CASKIN1, CATSPERT, CAVIN1, CCDC102A, CCDC136, CCDC154, CCDC160, CCDC163, CCDC28B, CCDC30, CCDC60, CCDC69, CCDC71L, CCDC77, CCDC83, CCDC85A, CCNE1, CCNG2, CCNI, CCNP, CCSER1, CD109, CD163L1, CD200, CD44, CDC14A, CDC14B, CDC25C, CDC42EP1, CDC42EP3, CDC50B, CDCA7, CDH17, CDH3, CDH7, CDIN1, CDK6, CDKL2, CDKN1B, CDKN2B, CDO1, CDON, CDX2, CEACAM1, CEACAM19, CEACAM5, CEACAM6, CELF4, CENPN, CERS1, CFAP161, CFAP65, CFAP69, CFAP70, CFAP92, CFTR, CGNL1, CHADL, CHD5, CHGB, CHRM3, CHRNB2, CHST15, CHST2, CHST8, CIB2, CIB4, CIMIP2B, CKLF, CLCN5, CLDN1, CLGN, CLMN, CLNK, CMTM3, CNIH3, CNKSR2, CNN3, CNTNAP1, CNTNAP2, COL18A1, COL1A1, COL28A1, COL2A1, COL4A3, COL4A4, COL4A6, COL5A2, COL6A1, COLGALT2, CORO2B, CORO6, COXFA4L3, CPA6, CPAMD8, CPE, CPEB4, CPED1, CPLANE1, CPLX1, CPLX2, CPM, CPNE6, CPNE8, CPPED1, CPQ, CPT1C, CRABP2, CRACD, CRACR2A, CREBL2, CRISPLD1, CROT, CRYAB, CRYM, CSGALNACT1, CSRNP3, CST1, CST2, CST4, CST5, CSTA, CTAGE1, CTSF, CTTNBP2, CXCL8, CXCR6, CYB5R2, CYBB, CYBRD1, CYP1B1, CYP27B1, CYP2C8, CYP39A1, CYP4F12, CYP4F3, CYP4F8, CYSLTR1, DAB2, DACH1, DCAF16, DCDC2, DCLK1, DCLK2, DCUN1D2, DDC, DDIT3, DDIT4, DDN, DEPP1, DEPTOR, DGKA, DGLUCY, DHRS2, DHRS7, DHRS9, DIPK1A, DISP2, DLG2, DLGAP1, DLX3, DLX5, DMD, DNAH1, DNAH3, DNAH5, DNAH9, DNAJC18, DNAJC22, DNAJC3, DNALI1, DNASE2, DNASE2B, DOCK10, DOCK11, DOCK6, DPEP2, DPF1, DPP9, DRAM1, DRC8, DRD2, DSC1, DSC2, DSCAM, DSG2, DUSP16, DUSP4, DUSP5, DYNAP, DYNC1I1, DYRK1B, EBF3, EDA, EEF1A2, EFCC1, EFNB2, EFR3A, EGF, EGFL7, EGFLAM, EGFR, EIF4EBP1, ELAPOR2, ELF4, ELK3, ELMO1, ELOVL2, EME2, EMID1, EMILIN3, EMP1, ENDOD1, ENO2, ENTPD2, ENTPD3, EPDR1, EPHA5, EPHA7, EPHB6, EPHX4, EPS8L1, ERBB3, ERRFI1, ESAM, ESRRG, EVA1C, EYA2, EYS, F12, F5, FA2H, FABP5, FAIM2, FAM107A, FAM117B, FAM131B, FAM149A, FAM184B, FAM20C, FAM227A, FAM229B, FAM3D, FAM81A, FAM89A, FAXDC2, FBLN2, FBXL15, FBXL16, FBXO32, FBXW10, FCGBP, FCGR2A, FEM1A, FER1L6, FEZ1, FHIT, FIBCD1, FICD, FKBP1B, FKBP4, FKBP5, FLNC, FLRT1, FMN2, FMNL2, FMO5, FOLH1, FOXO3, FOXO4, FPR3, FREM1, FREM2, FRMD3, FRMD6, FSD1, FSD1L, FSIP2, FSTL1, FSTL4, FUNDC1, FXYD3, FXYD5, FYN, FZD2, FZD5, FZD7, FZD8, FZD9, GAB1, GABRD, GAD1, GAL3ST4, GALK1, GALNS, GALNT10, GALNT12, GALNT14, GALNTL6, GALR1, GAREM1, GARIN1A, GASK1A, GATA2, GCAT, GCNT1, GCNT3, GCNT7, GDA, GDAP1, GDF15, GHRHR, GJA3, GJB2, GJC1, GLB1L3, GLI2, GLI3, GLP2R, GLYATL1B, GNAO1, GNB4, GNE, GNG2, GOLGA7B, GOLGA8A, GOLGA8B, GOLT1A, GPC6, GPR143, GPR158, GPR180, GPR27, GPR35, GPR63, GPR85, GPRASP1, GPRC5A, GPRC5D, GPT, GPX2, GPX3, GRAMD1C, GREM1, GRHL1, GRIA2, GRID1, GRM4, GRTP1, GSAP, GSDMB, GSN, GSTA1, GSTT2B, GTF2H5, GUCA2A, GUCY1A2, GULP1, GYG2, H2AC14, H2BC15, H2BC17, H2BC9, H3C6, H4C16, HACD1, HAO1, HBEGF, HCAR1, HCN4, HEMK2, HEPACAM2, HES1, HES2, HEY1, HGD, HGFAC, HHAT, HHEX, HHIPL1, HIP1R, HIVEP3, HK2, HMGA2, HMGCS2, HMOX1, HNF1A, HNF1B, HNF4G, HOPX, HOXB7, HOXC12, HOXC9, HPCAL1, HPGD, HPSE, HRH3, HS3ST3B1, HS3ST4, HSD17B6, HSP90B1, HSPA5, HSPB8, HTATIP2, HTRA3, HUNK, IGF2BP2, IGF2BP3, IGFBP2, IGFBP3, IGFBP5, IGFL2, IGSF23, IGSF3, IGSF9B, IHH, IKZF1, IL12RB2, IL16, IL17RA, IL18R1, IL1R2, IL36RN, INA, ING4, INHBA, INPP1, INSM2, INTS6L, INTU, IRF6, IRF8, IRX4, ISG20, ISYNA1, ITGA11, ITGA9, ITGB4, ITIH6, ITM2A, ITPR1, ITSN1, IYD, IZUMO1, IZUMO4, JARID2, JDP2, JHY, JRK, KALRN, KATNAL1, KBTBD8, KCNA2, KCNAB2, KCNC1, KCNC3, KCNG3, KCNH1, KCNH2, KCNH6, KCNJ12, KCNJ14, KCNJ6, KCNK12, KCNK3, KCNMB3, KCNN1, KCNN2, KCNN3, KCNQ3, KCNS2, KCNS3, KCTD12, KCTD16, KDELR3, KDM6A, KHDC1, KHDRBS3, KIAA0408, KIAA0513, KIAA1210, KIZ, KLF13, KLF4, KLF5, KLF7, KLF8, KLHL2, KLHL20, KLHL31, KLHL9, KLK15, KLK3, KLRG1, KMT5C, KRT14, KRT15, KRT19, KRT2, KRT36, KSR1, L1CAM, LAMA1, LAMC2, LANCL3, LAPTM4B, LARGE2, LATS2, LBH, LCA5L, LDLRAD1, LGALS3BP, LGI2, LGR5, LHPP, LIG4, LIMD2, LIMS2, LIN28B, LINGO4, LIPE, LIPM, LIX1L, LLGL2, LMAN1L, LMLN, LMNTD1, LMO4, LMO7, LMX1A, LONRF1, LOX, LPAR2, LPAR3, LPCAT4, LRAT, LRFN2, LRP12, LRP2, LRRC3, LRRC31, LRRC59, LRRC9, LRRIQ1, LRRIQ4, LRRN1, LRRN2, LRRTM4, LRTM2, LSR, LTF, LUM, LURAP1L, LUZP2, LYG1, LYN, LYPD6B, LYZ, LZTS3, MAF, MAFB, MAGEA3, MAGEA6, MAGEC2, MAGEE1, MAGI2, MAML2, MAMLD1, MAN1A1, MANF, MAOA, MAP1A, MAP2, MAP2K6, MAP4K3, MAPK4, MAPK8IP1, MARCHF11, MAST1, MAT1A, MATN2, MBLAC2, MBNL2, MBNL3, MCAM, MCC, MCCC2, MCOLN3, MCTP1, MDFI, MDGA1, MDK, ME1, MED12L, MEIOC, MEIS1, MEIS3, MEX3A, MFAP3L, MFNG, MFSD2A, MGAT4A, MGLL, MGP, MIA2, MID1, MINDY1, MIPEP, MISP, MLIP, MLKL, MMACHC, MME, MMP24, MOGAT2, MPP1, MPP3, MPPED1, MPPED2, MPZL2, MRPS6, MS4A2, MS4A3, MS4A8, MSMB, MSRB3, MTCL1, MTMR10, MTMR11, MTSS1, MTUS2, MUC13, MUC2, MUCL1, MX1, MXD4, MXI1, MXRA8, MYB, MYBPC1, MYH13, MYL12A, MYO15B, MYO18B, MYO1A, MYO7B, MYOF, MYOT, MYRF, MYRFL, MZB1, NAALAD2, NAALADL2, NAP1L2, NAP1L3, NAPB, NBPF1, NCALD, NCAM1, NCAPD3, NCKAP5, NCMAP, NDFIP2, NDRG3, NEBL, NECTIN4, NEDD4, NEFH, NEK10, NEMP2, NES, NFASC, NFATC4, NIBAN1, NID1, NIPAL1, NIPSNAP3B, NKD1, NKX2-1, NKX2-4, NLGN1, NLRP1, NLRP11, NME5, NMNAT2, NMNAT3, NMRK1, NMT2, NNMT, NOS1, NOSTRIN, NOVA2, NPAS2, NPM2, NPR1, NPTX2, NPY, NPY4R2, NQO1, NR2C2AP, NR3C1, NR4A2, NR5A2, NRAP, NRCAM, NREP, NRG4, NRGN, NRIP3, NRSN1, NRXN1, NRXN2, NT5C, NT5DC3, NT5E, NTM, NTN4, NTSR1, NUDT3, NUP62, OAS2, OAT, OBSL1, ODAD2, ODAM, ODC1, ODF2L, OGDHL, OLFM1, OLIG1, OOSP2, OR2B6, OR51E1, OR51E2, ORM2, OSBPL3, OSBPL8, OTOGL, OTULINL, P2RY1, P2RY2, P3H2, PADI2, PAQR6, PARM1, PARP6, PARP8, PAX1, PAX5, PBLD, PBXIP1, PCBP3, PCDH19, PCDH8, PCDHA10, PCDHA12, PCDHA13, PCDHB10, PCDHB11, PCDHB12, PCDHB13, PCDHB14, PCDHB16, PCDHB2, PCDHB3, PCDHB4, PCDHB5, PCDHB9, PCDHGA1, PCDHGA5, PCDHGA6, PCDHGB6, PCNX4, PCOLCE, PCP4L1, PCTP, PDE10A, PDE1B, PDE4B, PDE6C, PDGFB, PDGFRB, PDIA2, PDIA4, PDIA6, PDLIM4, PDZRN4, PEBP4, PEG10, PEG3, PELI2, PFKFB2, PFKP, PGBD5, PGC, PGCKA1, PGM2L1, PGM5, PGR, PHC1, PHF21B, PHLDA1, PHYHIPL, PIGR, PIK3AP1, PIK3IP1, PIP4K2A, PIP4K2C, PITPNM3, PKDCC, PLA2G4D, PLA2G4E, PLA2G5, PLA2G7, PLA2R1, PLAAT4, PLAGL1, PLAUR, PLCXD3, PLEKHA2, PLEKHG3, PLEKHG4B, PLEKHG5, PLEKHG6, PLEKHG7, PLEKHH1, PLEKHH2, PLEKHO2, PLEKHS1, PLIN2, PLIN4, PLK2, PLOD2, PLP2, PLPP2, PLPP3, PLPPR4, PMFBP1, PNMA3, POF1B, POLN, POLR2M, POTEF, POTEI, POTEJ, POU2AF2, POU5F1B, POU6F1, PPARG, PPARGC1A, PPEF1, PPFIA2, PPFIA3, PPM1E, PPM1N, PPP1R1A, PPP2R3A, PPP3CA, PRAG1, PRDM1, PRELP, PREX1, PREX2, PRKACB, PRLR, PROB1, PROC, PROCR, PRR13, PRR15L, PRR16, PRRG1, PRRT2, PRSS23, PRSS3, PRTG, PSAPL1, PSCA, PSD, PSMD5, PTGER2, PTGER4, PTPN18, PTPRG, PTPRM, PTPRN, PTPRN2, PTPRR, PWWP3B, PXDC1, PXN, PYGL, PYGO1, QNG1, QPCT, QRICH2, RAB11FIP1, RAB11FIP4, RAB19, RAB30, RAB31, RAB32, RAB36, RAB39A, RAB3C, RAB6B, RAET1E, RAMP1, RANBP3L, RAP2B, RASA3, RASAL2, RASAL3, RASD1, RASGEF1A, RASIP1, RASSF4, RASSF6, RBM24, RBM43, RBM44, RBM47, RBMS1, RBP7, RCN3, RDH12, RDH16, REEP2, REG4, RENBP, RETREG1, REX1BD, REXO2, RFK, RFPL2, RFX6, RGL3, RGS9, RHCE, RHOH, RIIAD1, RIMBP2, RIMS1, RIMS2, RIN2, RIN3, RIOX1, RNF150, RNF152, RNF212, RNF217, RNF26, ROR1, ROS1, RPL15, RPL3, RPS9, RRAS, RRM2, RTBDN, RTN1, RTN2, RUNDC3B, S100A10, S100P, SACS, SALL2, SALL4, SAMD11, SAMD13, SAMD5, SANBR, SATB1, SCG2, SCG3, SCGB2A1, SCGN, SCIN, SCN2A, SCN3B, SCN8A, SCRN1, SCUBE2, SDC2, SDC4, SDK1, SEC14L5, SECTM1, SELENBP1, SELENOM, SELL, SEMA3E, SEMA3F, SEMA3G, SEMA5A, SEMA6A, SERINC2, SERPINA1, SERPINA5, SERPINA7, SERPINB8, SERPIND1, SERPINI1, SESN1, SEZ6, SFMBT2, SFN, SFRP1, SFT2D1, SFXN5, SGIP1, SGK2, SGK3, SH2D3A, SH3BGRL2, SH3BP5, SH3KBP1, SHE, SHISA2, SHISA6, SHKBP1, SHOX2, SHROOM2, SI, SIAH3, SIDT1, SIGMAR1, SIK1, SLAIN1, SLC12A6, SLC13A2, SLC15A1, SLC16A1, SLC16A10, SLC16A13, SLC16A3, SLC18B1, SLC1A1, SLC1A2, SLC22A15, SLC22A3, SLC22A4, SLC23A1, SLC24A2, SLC24A3, SLC25A20, SLC25A27, SLC25A42, SLC25A48, SLC27A5, SLC27A6, SLC2A10, SLC2A3, SLC2A5, SLC30A2, SLC35B1, SLC35C1, SLC37A2, SLC38A11, SLC39A11, SLC39A13, SLC3A1, SLC40A1, SLC41A2, SLC45A2, SLC4A10, SLC4A3, SLC4A4, SLC4A8, SLC5A1, SLC5A3, SLC5A4, SLC6A11, SLC6A14, SLC6A17, SLC7A10, SLC7A8, SLC9A3, SLC9A4, SLC9A7, SLC9A9, SLC9D1, SLCO2A1, SLFN13, SLIT2, SLPI, SMAD7, SMARCA1, SMIM28, SMIM47, SMOC2, SNAI2, SNAP25, SNED1, SNX22, SNX7, SOBP, SOX2, SP110, SP5, SP6, SPA17, SPACA6, SPAG16, SPATA24, SPDYE6, SPHK1, SPINK1, SPOCK2, SPOCK3, SPRED1, SPRED2, SPRY2, SPTBN4, SPTLC3, SRD5A1, SRGAP1, SRGAP3, SRRM3, SRRM4, SSTR1, SSTR5, ST18, ST3GAL1, ST3GAL3, ST3GAL4, ST6GAL1, ST6GALNAC1, ST6GALNAC2, ST6GALNAC5, ST7, ST8SIA2, ST8SIA6, STAB2, STAC3, STARD10, STARD13, STARD9, STAT5A, STAT6, STC1, STEAP4, STK32A, STK32B, STK39, STMN3, STON1, STOX1, STUM, STX1A, STXBP2, STXBP5L, SUGCT, SULT1C2, SULT1C4, SUSD4, SVIL, SVOP, SYN1, SYNPO2, SYP, SYPL2, SYT1, SYT12, SYT13, SYT14, SYT2, SYT4, SYT5, SYTL2, SYTL3, SYTL5, TACC1, TAFA2, TAFA4, TANC1, TANC2, TAPBPL, TBL1Y, TBX15, TBX18, TBX2, TBXAS1, TCF7L2, TCHH, TCIM, TDRD10, TDRD5, TDRD6, TDRD7, TEAD2, TEKT5, TENT5B, TERT, TESC, TESK2, TESPA1, TEX14, TEX19, TFAP2C, TFCP2L1, TFF1, TG, TGDS, TGFA, TGFB2, TGFBR2, THBD, THEM5, THNSL1, THSD4, TINCR, TJP2, TLCD3A, TLCD5, TLDC2, TLR4, TM7SF2, TMC5, TMED6, TMEFF2, TMEM108, TMEM121B, TMEM125, TMEM145, TMEM151A, TMEM154, TMEM176B, TMEM178A, TMEM26, TMEM59L, TMEM63A, TMEM63C, TMOD1, TMPRSS11F, TMPRSS13, TMPRSS2, TNFAIP8, TNFRSF10A, TNFRSF19, TNFRSF1A, TNFRSF25, TNFSF10, TNFSF13, TNFSF4, TNK1, TNK2, TNNT1, TNS3, TOX, TP53I3, TP53INP1, TRAF3IP2, TRAF5, TRAM1L1, TRIB1, TRIB2, TRIM2, TRIM38, TRIM46, TRIM47, TRIM67, TRIM7, TRIM9, TRIP4, TRPC7, TRPM4, TRPV6, TSC22D3, TSHZ1, TSPAN5, TSPAN7, TSPOAP1, TTC23, TTC39A, TTC7A, TTC7B, TTLL6, TTN, TTR, TUBA3E, TUBB6, TWSG1, TXNRD2, TXNRD3, UAP1L1, UGDH, UGT1A1, UGT2B11, UGT2B4, UGT3A2, UGT8, UMODL1, UNC13A, UNC80, UPB1, USH1C, USP11, USP18, USP54, VAMP8, VAT1, VGF, VILL, VLDLR, VN1R1, VPS26B, VSIG1, VSIG10L, VSTM2A, VTN, VWF, WDFY2, WDR17, WDR19, WIPF3, WIPI1, WLS, WNK4, WNT16, WNT2, WNT5A, WNT5B, WNT8B, WWTR1, XKR7, YAP1, YBX2, YES1, YPEL1, YPEL3, YY2, ZBP1, ZC3H12A, ZC4H2, ZFP41, ZFTA, ZMAT1, ZMAT4, ZNF134, ZNF34, ZNF345, ZNF385B, ZNF396, ZNF418, ZNF446, ZNF473, ZNF492, ZNF497, ZNF503, ZNF517, ZNF524, ZNF540, ZNF550, ZNF556, ZNF581, ZNF667, ZNF697, ZNF703, ZNF730, ZNF761, ZNF813, ZNF83, ZNF90, ZP3, ZSCAN20, ZSCAN31

Column: pone.0281645.s002.xlsx-VCaP-CT_vs_VCaP-T-SYMBOL
Caption: We identified 418 AR-associated genes (Fig 5 and **S1 Table**)  AR-associated genes.(XLSX)  Click here for additional data file
Genes (1584): A1CF, AASS, ABCA1, ABCA12, ABCA5, ABCC11, ABCC3, ABCC4, ABCC5, ABCC8, ABHD17C, ABHD3, ABLIM2, ABLIM3, ABRACL, ABTB1, ACAD8, ACADL, ACKR3, ACP4, ACP5, ACSF2, ACTL6B, ADAM12, ADAM23, ADAM28, ADAM7, ADAM9, ADAMTS3, ADAMTS7, ADAMTSL1, ADAMTSL3, ADARB1, ADARB2, ADCY2, ADCY7, ADGRF1, ADGRF5, ADGRG6, ADGRL2, ADH1C, ADH6, ADORA1, ADRA2C, ADTRP, AFF3, AFP, AGAP2, AGBL1, AGPS, AGR2, AGR3, AGTR1, AIDA, AK4, AK5, AK9, AKAP12, AKR1C1, AKR1C2, AKR1C3, AKR1E2, AKT1S1, ALB, ALCAM, ALDH1A2, ALDH1A3, ALPK1, ALS2CL, AMER3, AMN, AMOT, AMPH, AMTN, ANGPTL2, ANK1, ANKRD27, ANKRD33B, ANKRD34C, ANKRD50, ANO1, ANO6, ANOS1, ANXA1, ANXA13, ANXA2, ANXA4, ANXA9, AOC2, AOC3, AOX1, AP3B2, APELA, APLN, APOH, APOL4, APOL6, AR, ARG1, ARHGAP20, ARHGAP28, ARHGAP9, ARHGDIG, ARHGEF28, ARHGEF40, ARHGEF6, ARL4A, ARMC12, ARMC2, ARMH4, ARPC1B, ARRDC3, ARSH, ASB9, ASIC3, ASPH, ASPHD1, ASPHD2, ASS1, ASZ1, ATAD3C, ATF5, ATL2, ATOH1, ATOH8, ATP10A, ATP1A1, ATP2A3, ATP2B4, ATP2C1, ATP8A1, ATP9A, ATRNL1, AXIN2, B3GALT2, B3GAT1, B3GNT2, B4GALNT1, B4GALNT3, B4GALNT4, BAALC, BAHCC1, BAMBI, BANK1, BASP1, BBS4, BCHE, BCL2, BCL2L14, BCO1, BEAN1, BEX1, BEX3, BEX4, BHLHA15, BICDL1, BIRC3, BLNK, BLVRB, BMP7, BNC1, BORCS5, BPIFA2, BPIFB1, BRD8, BRINP3, BSN, BTC, BTG3, BTK, BTN1A1, BTN3A1, BTN3A2, BTN3A3, BTNL9, C12orf60, C14orf93, C16orf89, C1QTNF3, C1R, C1orf115, C22orf42, C2CD4C, C2orf72, C5orf15, C8orf34, CA13, CA5B, CA8, CABP1, CACNA1B, CACNA1G, CACNA1H, CACNA2D1, CACNG4, CADPS, CAMK1D, CAMK2B, CAMK2N2, CAMKV, CAMP, CAP2, CAPN13, CAPN14, CAPN8, CAPN9, CAPRIN2, CAPS2, CARD10, CARMIL2, CARMIL3, CARTPT, CASKIN1, CATSPERT, CAVIN1, CCDC102A, CCDC136, CCDC154, CCDC160, CCDC163, CCDC28B, CCDC30, CCDC60, CCDC69, CCDC71L, CCDC77, CCDC83, CCDC85A, CCNE1, CCNG2, CCNI, CCNP, CCSER1, CD109, CD163L1, CD200, CD44, CDC14A, CDC14B, CDC25C, CDC42EP1, CDC42EP3, CDC50B, CDCA7, CDH17, CDH3, CDH7, CDIN1, CDK6, CDKL2, CDKN1B, CDKN2B, CDO1, CDON, CDX2, CEACAM1, CEACAM19, CEACAM5, CEACAM6, CELF4, CENPN, CFAP161, CFAP65, CFAP69, CFAP70, CFAP92, CFTR, CGNL1, CHADL, CHD5, CHGB, CHRM3, CHRNB2, CHST15, CHST2, CHST8, CIB2, CIB4, CIMIP2B, CKLF, CLCN5, CLDN1, CLGN, CLMN, CLNK, CMTM3, CNIH3, CNKSR2, CNN3, CNTNAP1, CNTNAP2, COL18A1, COL1A1, COL28A1, COL2A1, COL4A3, COL4A4, COL4A6, COL5A2, COL6A1, COLGALT2, CORO2B, CORO6, COXFA4L3, CPA6, CPAMD8, CPE, CPEB4, CPED1, CPLANE1, CPLX1, CPLX2, CPM, CPNE6, CPNE8, CPPED1, CPQ, CPT1C, CRABP2, CRACD, CRACR2A, CREBL2, CRISPLD1, CROT, CRYAB, CRYM, CSGALNACT1, CSRNP3, CST1, CST2, CST4, CST5, CSTA, CTAGE1, CTSF, CTTNBP2, CXCL8, CXCR6, CYB5R2, CYBB, CYBRD1, CYP1B1, CYP27B1, CYP2C8, CYP39A1, CYP4F12, CYP4F3, CYP4F8, CYSLTR1, DAB2, DACH1, DCAF16, DCDC2, DCLK1, DCLK2, DCUN1D2, DDC, DDIT3, DDIT4, DDN, DEPP1, DEPTOR, DGKA, DGLUCY, DHRS2, DHRS7, DHRS9, DIPK1A, DISP2, DLG2, DLGAP1, DLX3, DLX5, DMD, DNAH1, DNAH3, DNAH5, DNAH9, DNAJC18, DNAJC22, DNAJC3, DNALI1, DNASE2, DNASE2B, DOCK10, DOCK11, DOCK6, DPEP2, DPF1, DPP9, DRAM1, DRC8, DRD2, DSC1, DSC2, DSCAM, DSG2, DUSP16, DUSP4, DUSP5, DYNAP, DYNC1I1, DYRK1B, EBF3, EDA, EEF1A2, EFCC1, EFNB2, EFR3A, EGF, EGFL7, EGFLAM, EGFR, EIF4EBP1, ELAPOR2, ELF4, ELK3, ELMO1, ELOVL2, EME2, EMID1, EMILIN3, EMP1, ENDOD1, ENO2, ENTPD2, ENTPD3, EPDR1, EPHA5, EPHA7, EPHB6, EPHX4, EPS8L1, ERBB3, ERRFI1, ESAM, ESRRG, EVA1C, EYA2, EYS, F12, F5, FA2H, FABP5, FAIM2, FAM107A, FAM117B, FAM131B, FAM149A, FAM184B, FAM20C, FAM227A, FAM229B, FAM3D, FAM81A, FAM89A, FAXDC2, FBLN2, FBXL15, FBXL16, FBXO32, FBXW10, FCGBP, FCGR2A, FEM1A, FER1L6, FEZ1, FHIT, FIBCD1, FICD, FKBP1B, FKBP4, FKBP5, FLNC, FLRT1, FMN2, FMNL2, FMO5, FOLH1, FOXO3, FOXO4, FPR3, FREM1, FREM2, FRMD3, FRMD6, FSD1, FSD1L, FSIP2, FSTL1, FSTL4, FUNDC1, FXYD3, FXYD5, FYN, FZD2, FZD5, FZD7, FZD8, FZD9, GAB1, GABRD, GAD1, GAL3ST4, GALK1, GALNS, GALNT10, GALNT12, GALNT14, GALNTL6, GALR1, GAREM1, GARIN1A, GASK1A, GATA2, GCAT, GCNT1, GCNT3, GCNT7, GDA, GDAP1, GDF1, GDF15, GHRHR, GJA3, GJB2, GJC1, GLB1L3, GLI2, GLI3, GLP2R, GLYATL1B, GNAO1, GNB4, GNE, GNG2, GOLGA7B, GOLGA8A, GOLGA8B, GOLT1A, GPC6, GPR143, GPR158, GPR180, GPR27, GPR35, GPR63, GPR85, GPRASP1, GPRC5A, GPRC5D, GPT, GPX2, GPX3, GRAMD1C, GREM1, GRHL1, GRIA2, GRID1, GRM4, GRTP1, GSAP, GSDMB, GSN, GSTA1, GSTT2B, GTF2H5, GUCA2A, GUCY1A2, GULP1, GYG2, H2AC14, H2BC15, H2BC17, H2BC9, H3C6, H4C16, HACD1, HAO1, HBEGF, HCAR1, HCN4, HEMK2, HEPACAM2, HES1, HES2, HEY1, HGD, HGFAC, HHAT, HHEX, HHIPL1, HIP1R, HIVEP3, HK2, HMGA2, HMGCS2, HMOX1, HNF1A, HNF1B, HNF4G, HOPX, HOXB7, HOXC12, HOXC9, HPCAL1, HPGD, HPSE, HRH3, HS3ST3B1, HS3ST4, HSD17B6, HSP90B1, HSPA5, HSPB8, HTATIP2, HTRA3, HUNK, IGF2BP2, IGF2BP3, IGFBP2, IGFBP3, IGFBP5, IGFL2, IGSF23, IGSF3, IGSF9B, IHH, IKZF1, IL12RB2, IL16, IL17RA, IL18R1, IL1R2, IL36RN, INA, ING4, INHBA, INPP1, INSM2, INTS6L, INTU, IRF6, IRF8, IRX4, ISG20, ISYNA1, ITGA11, ITGA9, ITGB4, ITIH6, ITM2A, ITPR1, ITSN1, IYD, IZUMO1, IZUMO4, JARID2, JDP2, JHY, JRK, KALRN, KATNAL1, KBTBD8, KCNA2, KCNAB2, KCNC1, KCNC3, KCNG3, KCNH1, KCNH2, KCNH6, KCNJ12, KCNJ14, KCNJ6, KCNK12, KCNK3, KCNMB3, KCNN1, KCNN2, KCNN3, KCNQ3, KCNS2, KCNS3, KCTD12, KCTD16, KDELR3, KDM6A, KHDC1, KHDRBS3, KIAA0408, KIAA0513, KIAA1210, KIZ, KLF13, KLF4, KLF5, KLF7, KLF8, KLHL2, KLHL20, KLHL31, KLHL9, KLK15, KLK3, KLRG1, KMT5C, KRT14, KRT15, KRT19, KRT2, KRT36, KSR1, L1CAM, LAMA1, LAMC2, LANCL3, LAPTM4B, LARGE2, LATS2, LBH, LCA5L, LDLRAD1, LGALS3BP, LGI2, LGR5, LHPP, LIG4, LIMD2, LIMS2, LIN28B, LINGO4, LIPE, LIPM, LIX1L, LLGL2, LMAN1L, LMLN, LMNTD1, LMO4, LMO7, LMX1A, LONRF1, LOX, LPAR2, LPAR3, LPCAT4, LRAT, LRFN2, LRP12, LRP2, LRRC3, LRRC31, LRRC59, LRRC9, LRRIQ1, LRRIQ4, LRRN1, LRRN2, LRRTM4, LRTM2, LSR, LTF, LUM, LURAP1L, LUZP2, LYG1, LYN, LYPD6B, LYZ, LZTS3, MAF, MAFB, MAGEA3, MAGEA6, MAGEC2, MAGEE1, MAGI2, MAML2, MAMLD1, MAN1A1, MANF, MAOA, MAP1A, MAP2, MAP2K6, MAP4K3, MAPK4, MAPK8IP1, MARCHF11, MAST1, MAT1A, MATN2, MBLAC2, MBNL2, MBNL3, MCAM, MCC, MCCC2, MCOLN3, MCTP1, MDFI, MDGA1, MDK, ME1, MED12L, MEIOC, MEIS1, MEIS3, MEX3A, MFAP3L, MFNG, MFSD2A, MGAT4A, MGLL, MGP, MIA2, MID1, MINDY1, MIPEP, MISP, MLIP, MLKL, MMACHC, MME, MMP24, MOGAT2, MPP1, MPP3, MPPED1, MPPED2, MPZL2, MRPS6, MS4A2, MS4A3, MS4A8, MSMB, MSRB3, MTCL1, MTCL3, MTMR10, MTMR11, MTSS1, MTUS2, MUC13, MUC2, MUCL1, MX1, MXD4, MXI1, MXRA8, MYB, MYBPC1, MYH13, MYL12A, MYO15B, MYO18A, MYO18B, MYO1A, MYO7B, MYOF, MYOT, MYRF, MYRFL, MZB1, NAALAD2, NAALADL2, NAP1L2, NAP1L3, NAPB, NBL1, NBPF1, NCALD, NCAM1, NCAPD3, NCKAP5, NCMAP, NDFIP2, NDRG3, NEBL, NECTIN4, NEDD4, NEFH, NEK10, NEMP2, NES, NFASC, NFATC4, NIBAN1, NID1, NIPAL1, NIPSNAP3B, NKD1, NKX2-1, NKX2-4, NLGN1, NLRP1, NLRP11, NME5, NMNAT2, NMNAT3, NMRK1, NMT2, NNMT, NOS1, NOSTRIN, NOVA2, NOX5, NPAS2, NPM2, NPR1, NPTX2, NPY, NPY4R2, NQO1, NR2C2AP, NR3C1, NR4A2, NR5A2, NRAP, NRCAM, NREP, NRG4, NRGN, NRIP3, NRSN1, NRXN1, NRXN2, NT5C, NT5DC3, NT5E, NTM, NTN4, NTSR1, NUDT3, NUP62, OAS2, OAT, OBSL1, ODAD2, ODAM, ODC1, ODF2L, OGDHL, OLFM1, OLIG1, OOSP2, OR2B6, OR51E1, OR51E2, ORM2, OSBPL3, OSBPL8, OTOGL, OTULINL, P2RY1, P2RY2, P3H2, PADI2, PAQR6, PARM1, PARP6, PARP8, PAX1, PAX5, PBLD, PBXIP1, PCBP3, PCDH19, PCDH8, PCDHA10, PCDHA12, PCDHA13, PCDHB10, PCDHB11, PCDHB12, PCDHB13, PCDHB14, PCDHB16, PCDHB2, PCDHB3, PCDHB4, PCDHB5, PCDHB9, PCDHGA1, PCDHGA5, PCDHGA6, PCDHGB6, PCNX4, PCOLCE, PCP4L1, PCTP, PDE10A, PDE1B, PDE4B, PDE6C, PDGFB, PDGFRB, PDIA2, PDIA4, PDIA6, PDLIM4, PDZRN4, PEBP4, PEG10, PEG3, PELI2, PFKFB2, PFKP, PGBD5, PGC, PGCKA1, PGM2L1, PGM5, PGR, PHC1, PHF21B, PHLDA1, PHYHIPL, PIGR, PIK3AP1, PIK3IP1, PIP4K2A, PIP4K2C, PITPNM3, PKDCC, PLA2G4D, PLA2G4E, PLA2G5, PLA2G7, PLA2R1, PLAAT4, PLAGL1, PLAUR, PLCXD3, PLEKHA2, PLEKHG3, PLEKHG4B, PLEKHG5, PLEKHG6, PLEKHG7, PLEKHH1, PLEKHH2, PLEKHO2, PLEKHS1, PLIN2, PLIN4, PLK2, PLOD2, PLP2, PLPP2, PLPP3, PLPPR4, PMFBP1, PNMA3, POF1B, POLN, POLR2M, POTEF, POTEI, POTEJ, POU2AF2, POU5F1B, POU6F1, PPARG, PPARGC1A, PPEF1, PPFIA2, PPFIA3, PPM1E, PPM1N, PPP1R1A, PPP2R3A, PPP3CA, PRAG1, PRDM1, PRELP, PREX1, PREX2, PRKACB, PRLR, PROB1, PROC, PROCR, PRR13, PRR15L, PRR16, PRRG1, PRRT2, PRSS23, PRSS3, PRTG, PSAPL1, PSCA, PSD, PSMD5, PTGER2, PTGER4, PTPN18, PTPRG, PTPRM, PTPRN, PTPRN2, PTPRR, PWWP3B, PXDC1, PXN, PYGL, PYGO1, QNG1, QPCT, QRICH2, RAB11FIP1, RAB11FIP4, RAB19, RAB30, RAB31, RAB32, RAB36, RAB39A, RAB3C, RAB6B, RAET1E, RAMP1, RANBP3L, RAP2B, RASA3, RASAL2, RASAL3, RASD1, RASGEF1A, RASIP1, RASSF4, RASSF6, RBM24, RBM43, RBM44, RBM47, RBMS1, RBP7, RCN3, RDH12, RDH16, REEP2, REG4, RENBP, RETREG1, REX1BD, REXO2, RFK, RFLNA, RFPL2, RFX6, RGL3, RGS9, RHCE, RHOH, RIIAD1, RIMBP2, RIMS1, RIMS2, RIN2, RIN3, RIOX1, RNF150, RNF152, RNF212, RNF217, RNF26, ROR1, ROS1, RPL15, RPL3, RPS9, RRAS, RRM2, RTBDN, RTN1, RTN2, RUNDC3B, S100A10, S100P, SACS, SALL2, SALL4, SAMD11, SAMD13, SAMD5, SANBR, SATB1, SCG2, SCG3, SCGB2A1, SCGN, SCIN, SCN2A, SCN3B, SCN8A, SCRN1, SCUBE2, SDC2, SDC4, SDK1, SEC14L5, SECTM1, SELENBP1, SELENOM, SELL, SEMA3E, SEMA3F, SEMA3G, SEMA5A, SEMA6A, SERINC2, SERPINA1, SERPINA5, SERPINA7, SERPINB8, SERPIND1, SERPINI1, SESN1, SEZ6, SFMBT2, SFN, SFRP1, SFT2D1, SFXN5, SGIP1, SGK2, SGK3, SH2D3A, SH3BGRL2, SH3BP5, SH3KBP1, SHE, SHISA2, SHISA6, SHKBP1, SHOX2, SHROOM2, SI, SIAH3, SIDT1, SIGMAR1, SIK1, SLAIN1, SLC12A6, SLC13A2, SLC15A1, SLC16A1, SLC16A10, SLC16A13, SLC16A3, SLC18B1, SLC1A1, SLC1A2, SLC22A15, SLC22A3, SLC22A4, SLC23A1, SLC24A2, SLC24A3, SLC25A20, SLC25A27, SLC25A42, SLC25A48, SLC27A5, SLC27A6, SLC2A10, SLC2A3, SLC2A5, SLC30A2, SLC35B1, SLC35C1, SLC37A2, SLC38A11, SLC39A11, SLC39A13, SLC3A1, SLC40A1, SLC41A2, SLC45A2, SLC4A10, SLC4A3, SLC4A4, SLC4A8, SLC5A1, SLC5A3, SLC5A4, SLC6A11, SLC6A14, SLC6A17, SLC7A10, SLC7A8, SLC9A3, SLC9A4, SLC9A7, SLC9A9, SLC9D1, SLCO2A1, SLFN13, SLIT2, SLPI, SMAD7, SMARCA1, SMIM28, SMOC2, SNAI2, SNAP25, SNED1, SNX22, SNX7, SOBP, SOX2, SP110, SP5, SP6, SPA17, SPACA6, SPAG16, SPATA24, SPDYE6, SPHK1, SPINK1, SPOCK2, SPOCK3, SPRED1, SPRED2, SPRY2, SPTBN4, SPTLC3, SRD5A1, SRGAP1, SRGAP3, SRRM3, SRRM4, SSTR1, SSTR5, ST18, ST3GAL1, ST3GAL3, ST3GAL4, ST6GAL1, ST6GALNAC1, ST6GALNAC2, ST6GALNAC5, ST7, ST8SIA2, ST8SIA6, STAB2, STAC3, STARD10, STARD13, STARD9, STAT5A, STAT6, STC1, STEAP4, STK32A, STK32B, STK39, STMN3, STON1, STOX1, STUM, STX1A, STXBP2, STXBP5L, SUGCT, SULT1C2, SULT1C4, SUSD4, SVIL, SVOP, SYN1, SYNPO2, SYP, SYPL2, SYT1, SYT12, SYT13, SYT14, SYT2, SYT4, SYT5, SYTL2, SYTL3, SYTL5, TACC1, TAFA2, TAFA4, TANC1, TANC2, TAPBPL, TBL1Y, TBX15, TBX18, TBX2, TBXAS1, TCF7L2, TCHH, TCIM, TDRD10, TDRD5, TDRD6, TDRD7, TEAD2, TEKT5, TENT5B, TERT, TESC, TESK2, TESPA1, TEX14, TEX19, TFAP2C, TFCP2L1, TFF1, TG, TGDS, TGFA, TGFB2, TGFBR2, THBD, THEM5, THNSL1, THSD4, TINCR, TJP2, TLCD3A, TLCD5, TLDC2, TLR4, TM7SF2, TMC5, TMED6, TMEFF2, TMEM108, TMEM121B, TMEM125, TMEM145, TMEM151A, TMEM154, TMEM176B, TMEM178A, TMEM26, TMEM59L, TMEM63A, TMEM63C, TMOD1, TMPRSS11F, TMPRSS13, TMPRSS2, TNFAIP8, TNFRSF10A, TNFRSF19, TNFRSF1A, TNFRSF25, TNFSF10, TNFSF13, TNFSF4, TNK1, TNK2, TNNT1, TNS3, TOX, TP53I3, TP53INP1, TRAF3IP2, TRAF5, TRAM1L1, TRIB1, TRIB2, TRIM2, TRIM38, TRIM46, TRIM47, TRIM67, TRIM7, TRIM9, TRIP4, TRPC7, TRPM4, TRPV6, TSC22D3, TSHZ1, TSPAN5, TSPAN7, TSPOAP1, TTC23, TTC39A, TTC7A, TTC7B, TTLL6, TTN, TTR, TUBA3E, TUBB6, TWSG1, TXNRD2, TXNRD3, UAP1L1, UGDH, UGT1A1, UGT1A3, UGT2B11, UGT2B4, UGT3A2, UGT8, UMODL1, UNC13A, UNC80, UPB1, USH1C, USP11, USP18, USP54, VAMP8, VAT1, VGF, VILL, VLDLR, VN1R1, VPS26B, VSIG1, VSIG10L, VSTM2A, VTN, VWF, WDFY2, WDR17, WDR19, WIPF3, WIPI1, WLS, WNK4, WNT16, WNT2, WNT5A, WNT5B, WNT8B, WWTR1, XKR7, YAP1, YBX2, YES1, YPEL1, YPEL3, YY2, ZBP1, ZC3H12A, ZC4H2, ZFP41, ZFTA, ZMAT1, ZMAT4, ZNF134, ZNF34, ZNF345, ZNF385B, ZNF396, ZNF418, ZNF446, ZNF473, ZNF492, ZNF497, ZNF503, ZNF517, ZNF524, ZNF540, ZNF550, ZNF556, ZNF581, ZNF667, ZNF697, ZNF703, ZNF730, ZNF761, ZNF813, ZNF83, ZNF90, ZP3, ZSCAN20, ZSCAN31
